Paper: PMC8863208
Source: Rummagene, which extracts columns of genes from supplementary tables. Genes are given as human symbols even where the study used another organism, and not in the table's order.

Column: NIHMS1732417-supplement-Supplementary_tables.xlsx-Supplementary_table_1-Supplementary_table_1_Differentially_expressed_genes_under_knockdown_of_PHF10_sorted_by_logFC_FDR_0_05; NIHMS1732417-supplement-Supplementary_tables.xlsx-Supplementary_table_1-Unnamed_4
Caption: identified the significantly enriched pathways in MYC and PHF10 knockdown cells (FDR<0.05) (Fig. 6C, **Supplementary Tables**)
Genes (680): TMEM97 FBXO27 PRSS33 FAM107B HAUS6 BRIP1 MASTL ALDH3B1 GPRC5C NEK6 DDIAS POFUT4 CDC40 ARL4C VRK1 DUSP3 SLC19A1 LMCD1 SKA1 ZNF853 KIF24 SPDL1 RETSAT CHD7 CRISPLD1 CCDC149 FBXO43 WNT9A CIDEC BTBD9 MPP2 AMPD3 SLC7A11 THSD4 EPB41 KCNK1 ZWINT SLFN11 HOXB9 ACTA2 ELL2 POLE MYLIP MCM8 LRRC20 CIP2A LSM14B NECTIN1 MAMDC2 SLC30A2 USP43 ITGB4 KIAA1143 MYB SEC13 STX1A DLX6 NFE2L2 TK1 TUBB2B CD55 MYBL2 CDC45 PGF PPM1H TIMELESS DCLRE1B HELLS ADAMTSL1 C1QTNF1 KNTC1 TRAIP PKMYT1 ZNF519 LEMD1 EPN2 OLFML2B LIF KCTD2 RAD51AP1 POLA1 RASL10B NEFM ICA1 TBC1D1 SYNM LGI4 C1orf21 SNX8 TMUB2 NCAPG KRT80 MANSC4 EPHX4 ERF RFC3 FAM111A EXO1 NCOR2 PIEZO2 RNF152 ORC6 SLF1 CDT1 BARD1 KIF11 SORBS2 MSI1 ADGRF1 SLC14A2 ZFP42 TSPAN10 CDON CDS2 MID1 EPOP PKHD1 PPP2R2B STK17B MET RMI1 GINS1 NUP62 CATSPER1 ATAD2 EXTL1 TMEM45A DCLK1 TEDC1 RAD54L TIPARP C4orf46 CORO2B NCAPG2 NFATC2 SLC7A2 FANCB KYNU CLSPN TMEM158 FANCC LAMA1 ETS1 ADAM19 TICRR COL6A3 NCSTN MCM3 SLITRK6 EVI2A MSH2 FBLIM1 SLC29A1 RWDD1 ENAH RACGAP1 ALDH9A1 CASP7 CWC27 TMEM64 DMBT1 AMER1 PNMA2 DACT3 BTBD3 SLC2A13 STN1 MYO10 TSPAN12 SERPIND1 NOX4 SULT1B1 COL3A1 HES1 PLLP BATF3 CXCL3 LIN9 HEY2 WDR76 RRM2 STIL GINS3 KIF14 PRIM1 HJURP E2F2 YIPF3 PAQR5 TYRO3 POLR3D MCM7 RAD51 TTYH2 CDCA2 ATP6V0A4 MICAL3 ZNF98 GTSE1 TCF19 IL33R DSC3 CCDC71L ITGA9 DAB2IP PRUNE2 CLIP4 DEK BRCA2 ZNF492 ECT2 TAX1BP1 ORAI3 CENPO CYP4F12 DIAPH3 RRAS DTL AP3S1 FXYD7 RHOBTB3 ZNF90 LRRC8C CERS2 NUCKS1 RFC5 SKA3 TLE3 RUNX1 PLA2G7 CTDSPL TELO2 SPRR2D IFT81 KCNK9 GPRC5D STC1 BRME1 WDHD1 MANF ZSWIM4 TINAGL1 RFC2 BTG2 SORL1 TROAP PLK4 RIDA B4GALNT1 RBFOX2 CD200 BAG4 SNX10 WFDC3 TENM2 MTUS2 UCK2 FSTL3 SLC35F1 GRIP1 CPAP FZD7 OLFML3 MTF1 LURAP1L PTHLH CHRDL1 CASP2 SLC25A30 TWIST1 NPIPB6 POLQ CEP78 NEK2 PRPS2 DUS2 KCNN3 MPHOSPH6 E2F1 CDCA5 JAG1 MERTK USP2 DEPDC1B PRKAR2B PGM2L1 LMNB1 BLM TIMM17B CTSV ANPEP TFAP2B GINS4 FCRLB LRAT KIF18B EXTL3 PTGER4 MYBL1 DGKG MEOX2 PSD4 FANCA IRAK2 LLGL2 FAM111B ITGAX CFAP58 TMEM59L IL27RA ADSS2 PAX8 F11R TIMP1 LITAF S1PR5 SNTB2 C21orf58 FERMT1 ASB2 PKIG DOP1B CCDC77 ORC1 FHIP1A MLLT6 NEK10 UBXN2B NDRG1 IL17RE TLR6 PLPP4 DSN1 SPTSSA S100A16 SLC22A4 SCML2 EPHB3 COL4A6 GAS1 SLC43A2 NFIA SERPINA3 GABPB2 NTSR1 MMRN2 RNF157 PRKD1 DCHS1 ID4 ITGA2 NOL4L AREG IL17RD FBLN1 HID1 BLOC1S6 SYT6 SLC7A5 TMEM121 KCTD11 GCNT3 KIFC1 IFNE LIPH RASEF ZNF714 FIRRM ABCA10 MAFB LTBP3 ZHX2 ACP3 DSCC1 NRXN3 RAB27B ADAM9 MGLL MAPKAPK3 PNPLA2 ELFN2 MMP17 ETS2 ATAD5 EZH2 IFFO2 ZMYM3 ENPP4 ZNF100 TK2 CDC7 NCAPD3 TERT CTH EMP1 DBF4B CELF5 RCAN3 ABCC3 CCP110 ADGRA2 RMI2 MTHFD2L TP53 FEN1 SLC37A2 KRT15 PTCH1 EI24 COL17A1 CDH10 SACK1B SPRY4 KATNAL1 CPN1 ABI2 S1PR4 TNFRSF11B CCN3 DAGLA TNRC6C SLC17A5 ISL1 CCDC69 XRCC2 PFN2 FAT3 SEMA3G LIG1 CENPL RBM47 SERPINF1 LDB2 CDH20 ROBO4 CDK1 CHN1 SLC14A1 PHF19 ZGRF1 NEIL3 NCAPH TMPO SLC35E4 NRP2 C5orf58 PPP1R3F USP1 ARHGEF4 GPR19 MELK DNER TMEM144 PIWIL2 ZNF367 PDE2A TBC1D8 TWF1 BTD SNAI2 RBM46 ZNF724 FANCD2 PROS1 AHNAK2 TMEM255B BAALC FBXO45 KIF23 ESPL1 SBDS PALM3 TOR1B ACSS1 AKNAD1 HGSNAT MMS22L CBX2 ARRDC1 HKDC1 GRAP2 CPA4 S100B STXBP6 TRIL GNB4 ATOX1 IGFN1 RBL1 SCN3B CYP4F11 ANGPTL1 MIS18BP1 SPRYD7 ST8SIA1 KRT81 B4GALT6 CHAF1A PTN KLHL42 PLD1 PASK C17orf58 OTUB2 FIGNL1 MAPK4 CILK1 MMP15 SH2D1B SGCA LZTS1 ATG4A MCM10 DTWD1 TGFA NPFFR2 HLTF CXCR4 CHAF1B TFPI2 ARHGEF40 UNC5D FRG2 MYH10 RAB26 SMOC1 SCARA3 SV2A LRP3 LCP1 EAF1 TNS3 COL5A3 CYP24A1 CLCN5 RORB ARFGEF3 BGN PLEKHS1 ZNF641 GALNT1 CCNE2 PPARG SLC39A10 TBX2 ECM2 PHGDH TBC1D13 HS3ST3B1 CDCA7 BCCIP NPPC SOX6 XKR5 PINK1 WNK4 ZNF85 RP1 NSF MYPN TENT5C NEU1 IL7R TGIF2 ADPRH HINT3 ESCO2 HEMK1 POLD3 ARSD CSGALNACT1 PCDHGA10 TNFRSF25 KIF15 TONSL CENPU ADGRL4 NPAT ADGRE2 ENC1 MAP2K5 FOXM1 SDF2L1 SAMTOR ARG2 FRMD6 FGF2 CADM3 MYH15 MCM2 CDC6 PDZD4 FAM234B ARHGAP11A PKNOX2 PHF10 ZNF521 GRAMD1B FANCI DECR1 TBXAS1 NMNAT2 TSPAN1 SLC3A2 MKI67 GPR153 DIRAS1 IL37 SLC16A6 MTMR1 DACH1 PLCXD1 HECA P2RX7 SH2D2A FRAS1 MUC15 ASF1B CHERP BRI3BP KCNJ2 AQP3 ERCC6L ZNF257 RBMS3 PLEKHG5 SMARCA1 PTPRK SUMF2 RTN4RL1 HAND2 TMEM117 TF CYB561D1 RAD18 FXYD6 GJB3 KNL1 AIDA MCCC1 LDLRAD4 CFAP263 HOXB8 TMEM223 IL11 MTURN SHCBP1 PCED1B RAD51C TUBA1A RASL12 MPZ DENND2B LMLN CCNA2 HMGCR TTK POLD1 ADAMTS12 UBE2T POU3F2 TCEAL1 SOX11 PTPRN EBF3 ELOVL2 PCLAF IL1A LPIN2 BRCA1 POLA2 FBXO5 FGFR3 TMEM150A ZNF730 HASPIN CENPK TMEM201 UHRF1 ZNF385A
